Paper: PMC12134909
Gene lists read by software from the paper's tables and supplementary files (Rummagene). Names were converted to human gene symbols, whatever the organism studied; row order is not kept.

Column: JCTH-13-469-s003.xlsx-group2vsgroup1_deg_all-gene_id
Genes (280): COL5A2, TMEM151A, UPK3B, ADM2, SCGB3A2, ETV5, ACADL, AXIN2, IFIH1, SAMD9L, DOCK8, CFB, EHF, HRK, CEMIP, ASZ1, DNASE1L2, EEPD1, MAFB, FTCDNL1, TNNC1, PNCK, DDR2, NPY4R, BIRC7, PI16, ABLIM3, ATP1B3, INHBE, DIO2, FGL1, WNT6, SERPINB7, RNF150, XKR5, KLF2, LTBP2, ST18, NUPR1, ALPG, GATA3, HAP1, A2M, PRG4, ECM2, PCED1B, TRIM2, FTH1, TNFSF15, RUNX2, ALPI, KRT81, CHAC1, PTGFR, HKDC1, CLGN, BEND6, ARNT2, ALDH1A2, SLC16A6, DOK7, IGSF10, RASD1, LRMDA, NMI, H4C8, MFGE8, COL3A1, COL8A1, SLC6A12, PTPRQ, CXCL2, PTGS1, GGN, NFIX, FGF21, ANK3, CLCN4, H2BC8, ANKRD2, RNF125, KCNK3, CCN3, CSDC2, NPY4R2, NKAIN4, TMT1A, SLC5A3, C11orf86, S1PR1, ARC, ABCB1, ASB9, BEX2, ISG15, SOCS1, EDN2, STXBP6, ISYNA1, DLX3, TP53I11, HMOX1, NIBAN1, CIMIP2A, OCLN, DUSP6, NRG1, PRRX2, INHA, FCMR, WARS1, TRANK1, TRAPPC3L, PLCG2, PID1, SUSD2, FOLR1, SDSL, SORBS1, DUSP9, LDHD, C5, KIF21B, PDK4, ACTL8, CAV1, IL6, JUN, ASNS, SORBS2, OAS3, CDH5, SH3RF3, ICA1L, SRRM3, OSR2, TP73, KRT8, FUT1, NRTN, TPPP, CCL2, CTSO, COL14A1, LDB3, NDRG1, APOL6, SPOCD1, FOSB, HNF4G, LEPR, MCOLN3, AKR1C1, RBM20, ULBP1, ETNPPL, VGF, PSG5, MGP, ELOVL3, MYLK3, SLCO2A1, KLHDC7B, GNG7, LARP6, GALNT16, ANGPTL4, SLC2A3, SERPINE2, PZP, PRR15, THSD4, AMIGO2, IFI6, SMPD3, TMOD2, AOX1, USH1C, UNC13A, VEPH1, VWA5A, IGFBP3, UNC5B, ARHGDIB, PIP5KL1, MAMDC2, DUSP4, TUB, MUC16, LGR5, RGS16, TOGARAM2, ALPP, NT5E, INSL4, ALPK2, KCNQ2, NEO1, RRAGD, SNPH, HES1, MAGEA8, CACNA1H, OSBPL6, PRKCB, TGM1, TSPAN5, IL22RA1, P4HA3, L3MBTL4, INSIG1, INSYN1, VAV3, HSD17B14, IFI16, ALX4, FOXN1, ERFE, CBR3, AREG, DMBT1, NRP1, ITGA2, RAB27B, EFEMP1, EDN1, MTUS2, DKK1, PTPRR, OLFML1, BMPER, FAAH2, SNAI1, KRT18, TRIB3, ABCC3, RPS23, PCK2, CRB2, TAS1R3, SESN2, PHGDH, VASH1, AZIN2, ASAP3, RHOV, GKN2, KRT16, DDIT3, MYO15B, NIPAL2, SLC7A11, YPEL2, MLXIPL, KCNG1, GJC2, SORL1, FBLN7, HOXA1, DCN, KNDC1, ELOVL7, TMEM86A, JAG1, SPRY4, SCN4A, CLIC3, HYAL1, PLIN4, GPNMB, MCC, DLL4, NKX3-1, FABP3, MEOX1, FAM171B, GDF15, ALPK1, MTSS1, PKDCC

Column: JCTH-13-469-s003.xlsx-group2vsgroup1_deg_all-gene_name
Genes (281): UNC13A, VASH1, GNG7, PCK2, ANK3, WNT6, USH1C, LRMDA, TOGARAM2, ABCC3, AKR1C1, ELOVL7, SESN2, RPS23, GALNT13, SORBS2, SLC5A3, DMBT1, NMI, CFB, NFIX, ACADL, ALDH1A2, SUSD2, VWA5A, ULBP1, ABLIM3, FTH1, PCED1B, HAP1, THSD4, AOX1, PLCG2, ISG15, ECM2, FUT1, MGP, PAK6, TMT1A, PNCK, RAB27B, CDH5, ABCB1, FGF21, CTSO, TMEM151A, OSR2, NIBAN1, FOSB, TNFSF15, SDSL, DUSP4, MEOX1, DDIT3, CHAC1, SH3RF3, ATP1B3, PRG4, PRR15, HSD17B14, MAMDC2, RHOV, AXIN2, PID1, PKDCC, ALPI, GDF15, SNPH, PLIN4, INHA, JUN, ARC, TRIB3, VGF, OLFML1, ASB9, PDK4, INHBE, CAV1, COL5A2, OCLN, RASD1, KRT81, AREG, IL6, DUSP6, ALPG, COL8A1, MCC, BMPER, LDHD, NUPR1, C11orf86, IGSF10, INSIG1, ALPP, LDB3, ARHGDIB, FTCDNL1, TRAPPC3L, RNF125, SLC7A11, BIRC7, TRIM2, SCGB3A2, LGR5, SCN4A, ANKRD2, RRAGD, NPY4R2, TNNC1, TMOD2, JAG1, NRTN, TMEM86A, CSDC2, DNASE1L2, PTGFR, SLC6A12, RUNX2, EFEMP1, INSYN1, ALPK1, DUSP9, IFI6, DCN, ISYNA1, TAS1R3, YPEL2, INSL4, MYLK3, STXBP6, HNF4G, SNAI1, FOXN1, PSG5, LTBP2, DOK7, AZIN2, EDN2, SERPINB7, SLCO2A1, IFIH1, TGM1, EDN1, NEO1, GJC2, HRK, FABP3, KCNG1, DLL4, KCNQ2, NRG1, FBLN7, FCMR, EHF, UNC5B, CLIC3, SLC2A3, UPK3B, NT5E, NKAIN4, RGS16, KRT18, NDRG1, BEND6, HOXA1, FOLR1, XKR5, NPY4R, EEPD1, PHGDH, PIP5KL1, PTGS1, VAV3, SAMD9L, VEPH1, KLF2, ETV5, FAM171B, CIMIP2A, GATA3, MAFB, ST18, SPOCD1, SORL1, DOCK8, FGL1, AMIGO2, ERFE, ADM2, MFGE8, ALPK2, CRB2, OAS3, ACTL8, LEPR, BEX2, SLC16A6, CEMIP, HYAL1, PZP, NRP1, PTPRR, TRANK1, SPRY4, ASNS, IL22RA1, HES1, COL3A1, MTUS2, ASZ1, KRT16, OSBPL6, ASAP3, DDR2, C5, RBM20, HMOX1, GKN2, ALX4, TP53I11, IGFBP3, SMPD3, MLXIPL, DKK1, CACNA1H, HKDC1, NKX3-1, DIO2, COL14A1, P4HA3, MCOLN3, TSPAN5, CBR3, ARNT2, CLCN4, SORBS1, A2M, LARP6, SERPINE2, GALNT16, PTPRQ, ZNF117, IFI16, TPPP, DLX3, TP73, KIF21B, GGN, ICA1L, APOL6, GPNMB, MUC16, FAAH2, TUB, PRRX2, MTSS1, ITGA2, S1PR1, SRRM3, PI16, WARS1, ETNPPL, L3MBTL4, KLHDC7B, MAGEA8, CCL2, MYO15B, RNF150, CLGN, KRT8, CXCL2, PRKCB, ELOVL3, KCNK3, SOCS1, NIPAL2, KNDC1, ANGPTL4, H4C8
